Source: Rummagene, which extracts columns of genes from supplementary tables. Genes are given as human symbols even where the study used another organism, and not in the table's order.

Genes (13): SNRPN MAGI2 UBE3A FASTK PEG10 TMEM60 GRB10 COPG2 TFPI2 GLI3 ATP10A NDN HECW1
Column: MCS006113Ber.nxml--Ensembl_GeneName
Caption: quality check irrespectively of FC, but excluding genes with only predicted or conflicting data (**Table 1**)  Results from RNA expression analysis of up- or down-regulated imprinted genes on Chromosomes 7 and 15ENSG00000002746ENSG00000105825ENSG00000206190ENSG00000135211ENSG00000187391ENSG00000158623ENSG00000106070ENSG00000164896ENSG00000114062ENSG00000128739ENSG00000106571ENSG00000182636ENSG00000242265

Genes (99): MNMIP1 CMIP NDRG4 PRXL2A BCL7A MINAR1 PITX2 ALS2CL MDK UTP4 ACACA CTDP1 HNRNPH1 MLXIP CANX EEF1B2 RAB11FIP3 PMEPA1 DMKN TUBGCP5 S100A2 RPL7A CSRP2 MARCKSL1 PTPRN ABCC1 RBFOX2 RPL41 DSP OLFML2B LRIG1 ANXA3 MT-ATP8 LRFN5 SBSN TBC1D9B PRKAR2B AP2A2 CYFIP1 LSS TAF4 MARCHF8 PCMTD2 MT-ND3 ZNF43 ANK3 HILPDA ARHGAP23 SMO SPON1 PEG10 MT-ND1 CDR2 ZC3H3 FERMT1 IGFBP2 MT-ND2 B2M HOXB4 SDC1 BHLHE40 DIRAS3 BGN SYNPO TBX5 ALDOC SLC2A1 NECTIN1 RAPGEFL1 COG5 PUF60 BCL11B MT-ATP6 NAP1L4 MEF2C HERC2 CLPTM1L GARRE1 PPP1R13L ICAM5 SEMA4B BMERB1 DDX52 KCNAB1 TENM2 ADI1 PTDSS2 TUBA4A C6orf132 WDR81 LPCAT1 RRN3 CRK IFNGR2 PKP3 ENO2 AUTS2 ARRDC4 PHETA2
Column: supp_mcs.a006113_Supplemental_Table_S1.xlsx-b_Upregulated-GeneName
Caption: Supplemental Material

Genes (15): SERPINE2 MOCOS PLCB4 COX14 TMTC1 JCAD ALDH3B1 LAMA5 RPS27L APOL3 AOX1 BMPER S100A4 SGK1 TRIM7
Column: supp_mcs.a006113_Supplemental_Table_S1.xlsx-c_Downregulated-GeneName
Caption: Supplemental Material

Paper: PMC8751407
